Paper: PMC8132610
Source: Rummagene, which extracts columns of genes from supplementary tables. Genes are given as human symbols even where the study used another organism, and not in the table's order.

Column: ehp8099.nxml--Mapped_Gene
Caption: there were many genes with multiple CpG sites associated with prenatal secondhand smoke exposure (**Table 3**)  Genes with ≥20 significant CpG sitesPTPRN2MAD1L1PRDM16ATP11ADIP2CCAMTA1ARHGEF10INPP5ATBCDHDAC4RASA3AGAP1RPTORSHANK2TNXBFOXP1SDK1
Genes (14): AGER, BSG, CACNA1E, CTDP1, DCTPP1, DLGAP2, FHIT, MAPK9, MOB3C, PRKG1, SLC25A15, STK32A, TIMM23, ZC3H3

Column: ehp8099.nxml--Gene_name
Genes (17): AGAP1, ARHGEF10, ATP11A, CAMTA1, DIP2C, FOXP1, HDAC4, INPP5A, MAD1L1, PRDM16, PTPRN2, RASA3, RPTOR, SDK1, SHANK2, TBCD, TNXB
